Source: Rummagene, which extracts columns of genes from supplementary tables. Genes are given as human symbols even where the study used another organism, and not in the table's order.

Genes (16): BABAM2 CCDC59 CLSPN EIF3D FAM43B KLF9 OGA ORC6 PRAC1 PSMD6 PYCR2 S100A5 SOX17 SPATA17 VASH1 ZNF286A
Column: pnas.2322203121.sd15.xlsx-Sheet1-Unnamed_578

Genes (16): DCLK2 EIF3F FARSB HERPUD2 KIAA1143 MEGF11 MKRN1 NFAT5 NUP85 RPS16 RRP15 S100A6 SERPINB7 SLITRK3 SNW1 SOX7
Column: pnas.2322203121.sd15.xlsx-Sheet1-Unnamed_579

Genes (15): ADAMTS15 AKR1A1 ATL2 CDC123 CFAP119 EIF4EBP2 NKX6-2 PTGES3 S100A8 SCAF4 SERPINB8 SPAG6 SSBP2 TRAF7 ZNF365
Column: pnas.2322203121.sd15.xlsx-Sheet1-Unnamed_580

Genes (17): ADAMTS18 AHCYL1 ATP6V1C1 CDH24 CDKL3 COXFA4 DKK1 HOPX NXT1 ODF2L RPL36AL RPS12 S100A9 SERPINB9 SPOCK3 SSBP3 TK1
Column: pnas.2322203121.sd15.xlsx-Sheet1-Unnamed_581

Genes (15): ARID1B ARPC1B ARPP19 COL25A1 GSX2 LIG1 POLDIP2 RPS10 S100B SERPINC1 SLC7A11 SORCS3 SPON1 TTC31 TUBB4B
Column: pnas.2322203121.sd15.xlsx-Sheet1-Unnamed_582

Genes (17): ADCY4 CCNA2 GTF2H5 LRRC28 LSM5 MRPS17 NT5C1A NUCKS1 NUFIP2 PDZD2 PLSCR3 RPL7A S100G SERPIND1 SRD5A2 YWHAB ZNF274
Column: pnas.2322203121.sd15.xlsx-Sheet1-Unnamed_583

Genes (16): CCDC14 COLGALT2 GNG5 HPRT1 KIRREL3 MAT2B NBPF11 S100Z SEMA6A SERPINE1 SGK3 SLC25A17 SOD1 SSTR1 TRIP6 WDR4
Column: pnas.2322203121.sd15.xlsx-Sheet1-Unnamed_584

Genes (17): ARRDC3 CEP20 EIF1AD FOXD4L1 IK MINDY1 MRPL21 NTNG2 PCED1A PDZK1 RAB38 RFTN1 RPL19 SCUBE1 SERPINE2 SSTR2 YIF1A
Column: pnas.2322203121.sd15.xlsx-Sheet1-Unnamed_585

Genes (16): CKLF COX7A2L GINS3 GSPT2 HES7 HNRNPK LONP2 MED30 PHLDB1 RANBP10 RPL36AL SCUBE2 SERPINE3 SLC10A4 ST8SIA2 SUGT1
Column: pnas.2322203121.sd15.xlsx-Sheet1-Unnamed_586

Genes (13): ATP5PF CDC42 CYFIP1 DUSP12 GMFB HYPK INSM2 LRRN1 NQO1 RNPS1 SCUBE3 SERPINF1 STK32B
Column: pnas.2322203121.sd15.xlsx-Sheet1-Unnamed_587

Genes (16): CACHD1 GSX1 JPT1 MGARP MRPL23 MRPS21 MRTO4 NDUFA7 RAB3GAP2 REEP1 SEC61B SERPINF2 SF3B2 SFRP1 STMN2 TBC1D1
Column: pnas.2322203121.sd15.xlsx-Sheet1-Unnamed_588

Genes (15): ACD ANO8 DOK6 GPAT3 HSPE1 OAZ1 PLCB1 PSME2 RAD54B RPL27 SERPING1 SFRP2 STXBP2 STXBP6 TMED10
Column: pnas.2322203121.sd15.xlsx-Sheet1-Unnamed_589

Genes (16): ASTN2 BAMBI GMNN GPD2 KLF10 MAPRE2 OAF RPL22L1 RSRC2 SCAF1 SERPINH1 SFRP4 SLC39A6 SUSD4 UBE2L3 ZNF503
Column: pnas.2322203121.sd15.xlsx-Sheet1-Unnamed_590

Genes (14): ADGRL3 ANKRD18A ARIH1 ATOH8 AURKAIP1 CYB561D2 ETFA FTL JUN SERPINI1 SFRP5 SINHCAF SLC25A33 SV2B
Column: pnas.2322203121.sd15.xlsx-Sheet1-Unnamed_591

Genes (16): CENPM COL24A1 CORO6 COX8A ERCC1 PDXDC1 PGP PPP1R13B PTMA SENP2 SERPINI2 SHH SYT12 TMEM191C TMT1A TOPBP1
Column: pnas.2322203121.sd15.xlsx-Sheet1-Unnamed_592

Genes (16): ATP5PF COMMD3 DCAF13 DDIT4 EEF2 GPR160 HNRNPDL HSF2BP IGSF21 NCBP2 NPNT NUP37 SLPI TAL1 TCHHL1 TGIF2
Column: pnas.2322203121.sd15.xlsx-Sheet1-Unnamed_593

Genes (15): AIG1 COL27A1 CRIPTO GNL2 HNRNPUL1 KCNH3 PFDN1 POGLUT2 POLR1A PTF1A RPL15 SAV1 SNRPA SPAM1 TBR1
Column: pnas.2322203121.sd15.xlsx-Sheet1-Unnamed_594

Genes (14): ACTR10 BTN2A1 COX8A DSCC1 LYSMD2 NSUN3 OSR1 OTP RPL23 ST14 SWI5 TBX1 TGFA ZNF473
Column: pnas.2322203121.sd15.xlsx-Sheet1-Unnamed_595

Genes (16): ANXA7 ATP5F1C DPCD FRMD3 HEY1 MRPL17 MRPL49 POLR3A PRDX4 SGF29 SULF1 TBX2 TGFB1 TSLP ZNF335 ZSCAN5A
Column: pnas.2322203121.sd15.xlsx-Sheet1-Unnamed_596

Genes (15): COX7C HS6ST3 MAPK8IP2 PARL PRDM14 PWP1 SLC2A3 SULF2 TBX21 TCEA1 TGFB2 TOMM7 U2AF2 WNT3A ZNF521
Column: pnas.2322203121.sd15.xlsx-Sheet1-Unnamed_597

Genes (16): AP4S1 CENPU CLIC4 DDAH1 IDH3A LHPP MRPS17 NAV2 NPAS4 RPL10A RPS13 SRP9 TBX3 TGFB3 TGM1 TMEM106C
Column: pnas.2322203121.sd15.xlsx-Sheet1-Unnamed_598

Genes (14): ARF1 DLST E2F8 GAPDH HNRNPA2B1 MKX MRPL20 NUDT6 RAB17 SAMD8 TBX5 TGM2 THPO VSIG2
Column: pnas.2322203121.sd15.xlsx-Sheet1-Unnamed_599

Genes (13): ATP5PF BTG2 LHX4 MAP4K5 NOC3L PNISR PSME3 SUCLA2 TCEA3 TGM3 TMEFF2 TNF VPS36
Column: pnas.2322203121.sd15.xlsx-Sheet1-Unnamed_600

Genes (16): APOC1 DPY19L2 DUOXA1 HNF1B IL17RA KLHDC3 MOSPD3 PAICS RASSF1 RPL6 RPP30 SHCBP1 TGM4 THBD TMEM87A TNFSF10
Column: pnas.2322203121.sd15.xlsx-Sheet1-Unnamed_601

Genes (15): CHCHD2 CNBP ESAM FDFT1 FLRT2 HCFC1R1 METRNL NDUFB2 NUCKS1 SUPT16H TBC1D10B TFAP2E TGM5 TNFSF11 ZMYM1
Column: pnas.2322203121.sd15.xlsx-Sheet1-Unnamed_602

Genes (14): ACOT7 AKAP10 COX6A1 GORASP2 MRPS11 NAP1L4 PFDN5 PTGR3 SLFN11 TGM6 THBD TIMM17A TNFSF12 TSFM
Column: pnas.2322203121.sd15.xlsx-Sheet1-Unnamed_603

Genes (14): AGPAT3 ELOVL6 MPV17L2 NOL6 PLEKHG3 RMI1 RPL35 RSPO1 SDHC SYT12 TGM7 TMEM120A TMEM59L TNFSF13
Column: pnas.2322203121.sd15.xlsx-Sheet1-Unnamed_604

Genes (15): BUD23 CLTC NKX2-1 PANK2 PDCD10 PPP1R16B RIMKLA RSRC2 RUVBL1 SPAG7 TENT5C TIMP1 TMEM88 TNFSF13B VAX2
Column: pnas.2322203121.sd15.xlsx-Sheet1-Unnamed_605

Genes (13): ABTB2 CKS1B DCTN3 GGA1 MFF MTA2 OLA1 OTOP2 PIF1 RAB3D TIMP2 TLL1 TNFSF14
Column: pnas.2322203121.sd15.xlsx-Sheet1-Unnamed_606

Genes (14): CDC37 CGB7 EGLN2 JKAMP PARM1 PHB2 PLEKHA3 PRPF31 TGIF1 TIMP3 TLX1 TNFSF15 TRIM45 UBA1
Column: pnas.2322203121.sd15.xlsx-Sheet1-Unnamed_607

Genes (15): CGB8 CHRDL2 DALRD3 DNAJA2 FFAR4 GABARAP GRPEL1 PMF1 PNO1 RASL11B TIMP4 TLX2 TNFSF18 TRPC4AP ZNHIT1
Column: pnas.2322203121.sd15.xlsx-Sheet1-Unnamed_608

Genes (14): FLAD1 KIF26A MNS1 MRPL33 MTF2 OLFML2B RAD23A RPS6 TLL1 TMEFF2 TMEM108 TNFSF4 TPM3 VSX2
Column: pnas.2322203121.sd15.xlsx-Sheet1-Unnamed_609

Genes (12): BRINP3 CEP70 CLTRN FTL LARP1B NCBP2 PHGDH SNRPC TLL2 TNFSF8 TRIM9 ZCRB1
Column: pnas.2322203121.sd15.xlsx-Sheet1-Unnamed_610

Genes (14): ADGRA2 BSCL2 CDA CDC50B CEP44 CSMD3 DTYMK MAPRE1 PCMT1 RPL39 SCNM1 TFAP2E TMPRSS15 TPO
Column: pnas.2322203121.sd15.xlsx-Sheet1-Unnamed_611

Genes (14): AMH ASPH ATF6 CLPP DAZAP1 EGFL6 FYB1 HBP1 KY NDC1 SACK1D SLITRK1 TMOD2 VEGFA
Column: pnas.2322203121.sd15.xlsx-Sheet1-Unnamed_612

Genes (14): ANGPT1 ANP32E CD70 DNAJC2 EIF4B HDDC2 KCNH4 RPL31 RSPO2 SLITRK5 SORCS1 TMEM109 TMEM97 VEGFB
Column: pnas.2322203121.sd15.xlsx-Sheet1-Unnamed_613

Genes (14): ANGPT2 ANKRD1 DSCC1 GLO1 ITGB3BP LYPD1 NKX2-8 PABPC1L2A PTBP1 RBM17 RPS5 TP73 VANGL1 VEGFC
Column: pnas.2322203121.sd15.xlsx-Sheet1-Unnamed_614

Genes (15): AK6 ANGPT4 AP4E1 ARL8B CDCA3 EEF1D FBXO3 GRIN3A PAPSS1 RTL4 STK36 TRADD UPF3A VWC2 WDR77
Column: pnas.2322203121.sd15.xlsx-Sheet1-Unnamed_615

Genes (15): ABCB10 ANGPTL1 ARPC2 CD82 CYP26C1 DTYMK HK1 IL1RAPL2 NUF2 OLIG1 PHF23 RAD23B SALL3 TRH VWC2L
Column: pnas.2322203121.sd15.xlsx-Sheet1-Unnamed_616

Genes (14): ANGPTL2 CBX5 DACH2 FAM110A FGF20 GNPTAB HMX3 METTL1 MRPL54 PPP2R1A RNF38 SERP1 TRIM36 WFIKKN1
Column: pnas.2322203121.sd15.xlsx-Sheet1-Unnamed_617

Genes (13): ANGPTL3 BARHL2 DNM2 FLNA LHX6 LRFN3 LSM3 NDUFA8 PSMC4 SLC24A4 TRIM67 TTC33 WFIKKN2
Column: pnas.2322203121.sd15.xlsx-Sheet1-Unnamed_618

Genes (13): ANGPTL4 APEX2 CDCA7 CNNM1 FIGLA GNAI3 RHBDD3 RIGI TRIM9 USH1G WIF1 WLS XTBD1
Column: pnas.2322203121.sd15.xlsx-Sheet1-Unnamed_619

Genes (14): ANGPTL6 CORO1C GFUS IMP4 KCNV1 LRRTM1 MND1 PPM1D SNX6 TMEM132E TNRC6A TRPC5 UQCR10 WNT1
Column: pnas.2322203121.sd15.xlsx-Sheet1-Unnamed_620

Genes (14): ANGPTL7 B4GALNT2 CD2AP COPS9 FOXD3 GOLIM4 HMBOX1 MAGT1 OTOP3 PSMG4 RRP7A TIMM50 TSLP WNT10A
Column: pnas.2322203121.sd15.xlsx-Sheet1-Unnamed_621

Genes (12): AREG COMMD4 FOXB1 HORMAD1 MKRN1 MPI PMF1 RPL22 SRA1 TTYH1 UBE2S WNT10B
Column: pnas.2322203121.sd15.xlsx-Sheet1-Unnamed_622

Genes (14): ANTXR1 ARTN ATP6V1H DKK2 FOXD4L4 GRPEL1 GRTP1 NUP62 PCMT1 PODN PRPF19 RPL7L1 UCN WNT11
Column: pnas.2322203121.sd15.xlsx-Sheet1-Unnamed_623

Genes (12): ARFIP2 BDNF CEP63 NUP62 PCDH17 POLL PRKRIP1 RTN4RL2 UCP1 VBP1 WNT16 ZFP36
Column: pnas.2322203121.sd15.xlsx-Sheet1-Unnamed_624

Genes (15): ACE BHLHE23 BMP10 BMP8A MAT2B MRPL28 PLA2G15 POLDIP2 PSMG3 SCOC SFT2D1 SRPX2 TBL1XR1 UNC5C WNT2
Column: pnas.2322203121.sd15.xlsx-Sheet1-Unnamed_625

Genes (15): ALKAL1 BHLHE22 BMP15 BUB3 BZW2 FAM216A FBLN7 GALNT18 PYM1 RPS19 SF3B4 TBC1D17 U2AF1 WNT2B ZKSCAN5
Column: pnas.2322203121.sd15.xlsx-Sheet1-Unnamed_626

Genes (15): BMP2 BRI3BP FAM89A MCTS1 MORF4L1 PCDH11X RPL30 SFR1 SGPP2 SHPK TAF1D USH1G VPS25 WNT3 ZNF668
Column: pnas.2322203121.sd15.xlsx-Sheet1-Unnamed_627

Genes (13): ACOT13 ATAD2 BMP3 FOXD4L3 MRPL21 OSR1 RPS3 RPS6KA6 SDF2L1 UBE2J1 VAX1 WNT3A ZNF414
Column: pnas.2322203121.sd15.xlsx-Sheet1-Unnamed_628

Genes (12): ARL9 BMP4 DAP3 H2AJ MAFF MCM8 PCSK1N RPL29 UBL7 VASH2 VAX2 WNT4
Column: pnas.2322203121.sd15.xlsx-Sheet1-Unnamed_629

Genes (13): BMP5 DCAKD FTSJ1 ITGB1BP1 OTOP1 PIAS2 POLR2F SAP18 SLCO4A1 TPT1 UBE2T VDR WNT5A
Column: pnas.2322203121.sd15.xlsx-Sheet1-Unnamed_630

Genes (11): BMP6 DNAJB2 NANOG RAB3GAP2 RPA3 RPL37 RPRML TMEM208 UBE2E1 VSX1 WNT5B
Column: pnas.2322203121.sd15.xlsx-Sheet1-Unnamed_631

Genes (13): ASF1A BMP7 GLRX2 KIAA0319L PFDN4 RPL9 SLC39A6 SLITRK4 STXBP6 TBK1 WNT6 WRAP73 ZNF587
Column: pnas.2322203121.sd15.xlsx-Sheet1-Unnamed_632

Genes (13): ATXN10 BMP8A CHODL CYP2S1 DHDDS MRPS25 PYCARD RGS9BP RPLP0 THAP4 UCK2 WNT7A ZMAT2
Column: pnas.2322203121.sd15.xlsx-Sheet1-Unnamed_633

Genes (14): ANKRD11 ATP5F1E BRINP2 FBXW5 IMMT JADE1 MASTL PRDX5 RBBP4 SLC32A1 UQCR10 VDAC3 WNT1 WNT7B
Column: pnas.2322203121.sd15.xlsx-Sheet1-Unnamed_634

Genes (14): APPL1 BRINP3 CBLN4 FBXL20 GRHL2 LGALS8 LMAN2 RPS23 SSR1 SUCLA2 TFPT TMOD2 WNT10A WNT8A
Column: pnas.2322203121.sd15.xlsx-Sheet1-Unnamed_635

Genes (12): ARHGAP19 BTC FBXO5 NME7 OAZ2 PENK RMI1 SNX5 TOMM20 TRHDE WNT10B WNT8B
Column: pnas.2322203121.sd15.xlsx-Sheet1-Unnamed_636

Genes (12): C1QTNF9 HPS4 LAYN LMCD1 MYCBP NXT1 RPN2 SF3A3 TBX21 TIMM17B WNT11 WNT9A
Column: pnas.2322203121.sd15.xlsx-Sheet1-Unnamed_637

Genes (13): ALKAL1 CBLN1 CERS2 EEF2 EMP2 MFF PIF1 PRICKLE1 SCAND1 SLC40A1 TIMM9 WNT16 WNT9B
Column: pnas.2322203121.sd15.xlsx-Sheet1-Unnamed_638

Genes (14): CBLN2 CDC42EP3 CENPW EHD4 GDF6 GSC MRPL11 MUS81 RAX RCCD1 TIMM8B UCHL3 WNT2 XCL1
Column: pnas.2322203121.sd15.xlsx-Sheet1-Unnamed_639

Genes (15): CBLN3 CENPL EEF1B2 FBXO11 LRFN5 MKRN1 MRTO4 MYEF2 NUFIP1 PABPC1 SHC4 SLC25A1 VSX1 WNT3A ZFP91
Column: pnas.2322203121.sd15.xlsx-Sheet1-Unnamed_640

Genes (11): AK3 CBLN4 DCAF11 DNAI1 IDI2 KCNN4 MRPL58 PLEKHJ1 RP9 WNT6 WRAP73
Column: pnas.2322203121.sd15.xlsx-Sheet1-Unnamed_641

Genes (12): ACAD8 CCBE1 DMAC2L DUOX2 F11R FAM81A FAU H2AC25 IFT20 POLR2G POLR2J WNT7A
Column: pnas.2322203121.sd15.xlsx-Sheet1-Unnamed_642

Genes (12): CCL1 CD34 CMTM2 CUZD1 GDPD1 HAUS8 IMMT MRPS18A RPL27A ST6GALNAC4 URM1 WT1
Column: pnas.2322203121.sd15.xlsx-Sheet1-Unnamed_643

Genes (11): CCBE1 CCL11 ENY2 FIP1L1 MRPL14 NEUROG3 ORMDL1 PTGR3 RPL10A TRAPPC3 VMA21
Column: pnas.2322203121.sd15.xlsx-Sheet1-Unnamed_644

Genes (12): AIF1 BUD23 CACYBP CCL2 CWC15 DIAPH3 KCNK4 MAGOH NDUFA13 SIX5 WDR18 ZBTB16
Column: pnas.2322203121.sd15.xlsx-Sheet1-Unnamed_645

Genes (13): ARL6IP4 CCL17 DMAC2L DUOXA2 EFHC1 IRX4 KLHL5 KPNB1 MED25 RALGPS2 RPL7 RTL4 SLC35F3
Column: pnas.2322203121.sd15.xlsx-Sheet1-Unnamed_646

Genes (10): DDX56 DHH IFT52 LENG8 LHX8 MRPL55 RPL5 SNX5 TXNDC9 ZEB2
Column: pnas.2322203121.sd15.xlsx-Sheet1-Unnamed_647

Genes (10): CHCHD1 EEF2 IL17C MAP4K1 OSBPL6 SPOCK3 TCF7L1 TOMM20 UBC ZFYVE28
Column: pnas.2322203121.sd15.xlsx-Sheet1-Unnamed_648

Genes (13): ACAP3 APH1A ARL6IP6 CCL20 RPP21 RPS25 SERP1 SF3B5 TBX22 TRIM67 UBE2A ZIC1 ZYX
Column: pnas.2322203121.sd15.xlsx-Sheet1-Unnamed_649

Genes (11): ABHD11 ARHGEF16 ASXL1 CAPZA2 FOS HNRNPA1 HSD17B12 KCTD3 PET100 TOMM7 ZIC4
Column: pnas.2322203121.sd15.xlsx-Sheet1-Unnamed_650

Genes (11): CCL22 IMMT ING4 ISCA1 JMJD1C LEF1 NUDCD2 RPL35A TNFRSF21 UQCRC1 ZMYND15
Column: pnas.2322203121.sd15.xlsx-Sheet1-Unnamed_651

Genes (12): BCAP31 CCL24 FEZF2 JPT1 LSM1 MT-ND4 NIN NT5DC1 PDHA1 PPP1R11 SRRT USP44
Column: pnas.2322203121.sd15.xlsx-Sheet1-Unnamed_652

Genes (13): ARID5B ATF3 CCL25 LIMD2 LRATD1 MOCS3 MRPL19 NUDT21 RAB9B SS18L2 U2AF2 WDR62 ZNF436
Column: pnas.2322203121.sd15.xlsx-Sheet1-Unnamed_653

Genes (11): ARL6IP1 CIAO2A EIF3K GDF7 NUP43 NUSAP1 PFDN2 PPP1R11 RPS10 TFAM ZNF503
Column: pnas.2322203121.sd15.xlsx-Sheet1-Unnamed_654

Genes (11): ANKRD18B CCL28 IKZF3 OTUB1 PEX3 POLDIP3 RABGEF1 RPS18 STOML2 TAFA4 VRK3
Column: pnas.2322203121.sd15.xlsx-Sheet1-Unnamed_655

Genes (9): CCL3 EEF1B2 HTRA2 NAA38 PRELID3B RPL19 SNX7 TMEM147 WBP11
Column: pnas.2322203121.sd15.xlsx-Sheet1-Unnamed_656

Genes (11): AKT1S1 BMAL1 CCL4 HTRA2 MAT2B MRPL14 MRPL37 PTPMT1 RPL28 WDR89 WNT16
Column: pnas.2322203121.sd15.xlsx-Sheet1-Unnamed_657

Genes (10): AMOT ARPC5L BMP6 CCL5 CNIH1 FAM76A HPCAL4 NXT1 PLPP5 RPL27
Column: pnas.2322203121.sd15.xlsx-Sheet1-Unnamed_658

Genes (12): AIMP2 CALCR CFC1 GRPEL1 MRPL27 MRPL43 NKX2-3 PPIA SH3GLB1 SPP1 TMOD2 TPPP3
Column: pnas.2322203121.sd15.xlsx-Sheet1-Unnamed_659

Genes (11): ABT1 CAMK2B CHRD CISD1 CLEC14A GTPBP3 HAUS1 NAA50 PIPOX PSMD11 UPB1
Column: pnas.2322203121.sd15.xlsx-Sheet1-Unnamed_660

Genes (10): ARMCX1 CDC50B CHRDL1 GTF3A IFT22 MRPL2 PLEKHJ1 RUNX2 TUBA8 UQCR10
Column: pnas.2322203121.sd15.xlsx-Sheet1-Unnamed_661

Genes (11): CHN2 CHRDL2 DPM3 DUOX1 EML5 KIFAP3 LINGO1 PSMD13 RBM15B SLC25A17 TNFRSF12A
Column: pnas.2322203121.sd15.xlsx-Sheet1-Unnamed_662

Genes (11): ATP5MG CEP89 CLCF1 COL12A1 CPSF1 CYSTM1 GMPS NAGS PCNA RIPK4 UBR5
Column: pnas.2322203121.sd15.xlsx-Sheet1-Unnamed_663

Genes (9): CLIC6 CNTF FBXO39 NIP7 NKX2-5 NUDCD2 SNX15 STOML2 ZFYVE19
Column: pnas.2322203121.sd15.xlsx-Sheet1-Unnamed_664

Genes (11): CRHBP DDX41 DLX5 FAM43B GPR88 HOOK2 LAMTOR1 MRPS34 NGLY1 PRPF38A TMEM97
Column: pnas.2322203121.sd15.xlsx-Sheet1-Unnamed_665

Genes (9): CRLF1 DCLK2 DRD4 EIF2B2 HCFC2 MPND MRPL39 NDUFS5 NOP16
Column: pnas.2322203121.sd15.xlsx-Sheet1-Unnamed_666

Genes (10): ADAMTS15 AJUBA APBB1IP BCAP29 COMMD2 CRLF3 EBF1 HPRT1 LARS1 PYCR2
Column: pnas.2322203121.sd15.xlsx-Sheet1-Unnamed_667

Genes (10): ADAMTS18 CRNN DLL4 DNAJB6 ELAVL2 MPC1 SF3B3 SMIM3 TIMM22 UFM1
Column: pnas.2322203121.sd15.xlsx-Sheet1-Unnamed_668

Genes (10): CSF1 EYA4 GDE1 GPR132 GSX2 HES2 MED9 ORMDL2 STRAP ZCCHC3
Column: pnas.2322203121.sd15.xlsx-Sheet1-Unnamed_669

Genes (10): ADCY4 CNN2 CSF2 EVX1 LARP7 POP5 SERTAD1 SLC6A20 SMAP1 ZCRB1
Column: pnas.2322203121.sd15.xlsx-Sheet1-Unnamed_670

Genes (10): ASB1 CSF3 DPH6 DPY30 EWSR1 FEV FOXF2 FXR1 NBPF11 POMT2
Column: pnas.2322203121.sd15.xlsx-Sheet1-Unnamed_671

Genes (9): CEP95 FOXC1 FOXD4L1 OST4 PMM1 SARAF TET2 UBQLN1 WDR48
Column: pnas.2322203121.sd15.xlsx-Sheet1-Unnamed_672

Genes (9): CSNK1A1 CTF1 DCHS2 ERO1A ETFA GABRB2 GGNBP2 PIP4P1 VWA3B
Column: pnas.2322203121.sd15.xlsx-Sheet1-Unnamed_673

Genes (9): BTF3L4 CENPW CX3CL1 CXXC1 GIPC2 GPR6 SLC10A4 SUFU TXNDC12
Column: pnas.2322203121.sd15.xlsx-Sheet1-Unnamed_674

Genes (9): CABLES1 CXCL10 ELK3 GRK5 GUK1 LRWD1 POLR1H SIDT1 UIMC1
Column: pnas.2322203121.sd15.xlsx-Sheet1-Unnamed_675

Genes (9): CLPB CXCL12 DDA1 DEF6 GSX1 HIC1 PAQR5 WBP11 ZNF300
Column: pnas.2322203121.sd15.xlsx-Sheet1-Unnamed_676

Genes (10): CDC37 CXCL13 DCAF8 H2AC25 HLA-A IFT74 NUP54 SMIM11 TENT5C TMEM26
Column: pnas.2322203121.sd15.xlsx-Sheet1-Unnamed_677

Genes (9): CXCL14 DOK6 FXYD5 HLA-B MRPS33 PGAP3 PTDSS2 RNF141 XRN2
Column: pnas.2322203121.sd15.xlsx-Sheet1-Unnamed_678

Genes (9): AP1M1 ARMC6 CXCL1 HEBP1 HLA-C MYO3A OAF SLC66A1 TRMT112
Column: pnas.2322203121.sd15.xlsx-Sheet1-Unnamed_679

Genes (7): ANKRD18A CASZ1 CXCL2 HOXA1 PPIL3 RTCA SFXN1
Column: pnas.2322203121.sd15.xlsx-Sheet1-Unnamed_680

Genes (7): AIMP1 CXCL5 HOXA2 LCORL TMEM255A ZFAND6 ZNF593
Column: pnas.2322203121.sd15.xlsx-Sheet1-Unnamed_681

Genes (8): ARL3 CCDC93 CEP41 DHH HOXA3 MRPL2 RPS27L SUSD4
Column: pnas.2322203121.sd15.xlsx-Sheet1-Unnamed_682

Genes (8): ACBD6 COL24A1 EBI3 EGLN3 FEZF2 HOXA4 POLR1D SHLD2
Column: pnas.2322203121.sd15.xlsx-Sheet1-Unnamed_683

Genes (9): CAVIN3 CEP83 CRTAC1 DDX49 EGF ENTR1 HOXA6 NPNT PPM1G
Column: pnas.2322203121.sd15.xlsx-Sheet1-Unnamed_684

Genes (8): B3GALNT1 EGFL6 HOXA7 MCOLN3 MINDY2 OSBPL1A PAM16 PTF1A
Column: pnas.2322203121.sd15.xlsx-Sheet1-Unnamed_685

Genes (9): AAMP ACOT7 DYNC1LI1 EGFL7 HOXA9 LYSMD2 RNF121 RRN3 TMEM123
Column: pnas.2322203121.sd15.xlsx-Sheet1-Unnamed_686

Genes (9): DNAJB4 DYM EGFL8 FBXL8 HOXA10 MAP7D2 MRTO4 NOP58 WDFY2
Column: pnas.2322203121.sd15.xlsx-Sheet1-Unnamed_687

Genes (8): AURKA DCTN4 EIF3M EPGN FRMD3 GIMAP5 HOXA13 LYPD1
Column: pnas.2322203121.sd15.xlsx-Sheet1-Unnamed_688

Genes (8): EPO HS6ST3 HSPA1A LRRC49 MYCBP NAA30 NAGPA STK32B
Column: pnas.2322203121.sd15.xlsx-Sheet1-Unnamed_689

Genes (9): ANKRD49 CAMK2N1 CCNK EREG HSPA14 HSPA1B NPAS4 STUB1 TMEM170A
Column: pnas.2322203121.sd15.xlsx-Sheet1-Unnamed_690

Genes (9): BATF3 ELP6 FASLG GPN3 HEXIM2 HSPA1L LTV1 MKX PDZK1IP1
Column: pnas.2322203121.sd15.xlsx-Sheet1-Unnamed_691

Genes (7): ANAPC4 FGF1 IGFBP3 IPO5 NSD3 TRIM36 WDR81
Column: pnas.2322203121.sd15.xlsx-Sheet1-Unnamed_692

Genes (7): ABI3 ELMOD1 FGF10 KCNQ1 POLR1D RPP25 USP50
Column: pnas.2322203121.sd15.xlsx-Sheet1-Unnamed_693

Genes (9): DPY19L2 FGF11 LMO1 NOB1 PIGP SLC30A10 VPS26A ZNF428 ZSCAN32
Column: pnas.2322203121.sd15.xlsx-Sheet1-Unnamed_694

Genes (9): BPGM CDKL3 FGF12 MEOX2 METRNL NDUFA11 PIGV SQSTM1 TMEM160
Column: pnas.2322203121.sd15.xlsx-Sheet1-Unnamed_695

Genes (9): AASDH FGF13 GTF2A2 HCFC1R1 HHAT IER5 MICB MPP1 PTGR3
Column: pnas.2322203121.sd15.xlsx-Sheet1-Unnamed_696

Genes (8): ADAP2 AIFM1 FGF14 MSX2 RSPO1 SCAND1 WDR36 ZNF770
Column: pnas.2322203121.sd15.xlsx-Sheet1-Unnamed_697

Genes (8): EIF4E FGF16 GMIP MESP1 MYB NAP1L1 PIH1D1 RIMKLA
Column: pnas.2322203121.sd15.xlsx-Sheet1-Unnamed_698

Genes (8): CDC42EP3 FGF17 FKBP11 HECTD2 P2RX5 PPP2R3C PRELID1 THSD1
Column: pnas.2322203121.sd15.xlsx-Sheet1-Unnamed_699

Genes (8): FGF18 GNG12 PDE8A PRPF39 TMBIM4 TOMM22 XRRA1 ZDHHC3
Column: pnas.2322203121.sd15.xlsx-Sheet1-Unnamed_700

Genes (8): ATP6V1D BARX1 CCDC47 FAM76B FFAR4 POU3F2 PTCD3 SMIM8
Column: pnas.2322203121.sd15.xlsx-Sheet1-Unnamed_701

Genes (9): BUD31 FGF2 PAFAH1B1 PARD3 PPME1 PRKCB RNF31 VSX2 ZNF664
Column: pnas.2322203121.sd15.xlsx-Sheet1-Unnamed_702

Genes (8): BRINP3 DGCR6 FANCL FGF20 KNSTRN NOL7 PRMT8 SFRP4
Column: pnas.2322203121.sd15.xlsx-Sheet1-Unnamed_703

Genes (8): ABCF2 CTPS2 DDX41 FBXL14 FGF21 PLPP1 SIM1 TFAP2E
Column: pnas.2322203121.sd15.xlsx-Sheet1-Unnamed_704

Genes (8): CYP26B1 EIF1B FGF22 HSD17B7 KY NIBAN2 SLC22A3 THAP1
Column: pnas.2322203121.sd15.xlsx-Sheet1-Unnamed_705

Genes (9): CREB3L4 CRELD2 DARS2 FGF23 KCNK13 RANGAP1 RSPO2 SCLY TBXT
Column: pnas.2322203121.sd15.xlsx-Sheet1-Unnamed_706

Genes (8): FGF3 FYTTD1 GDE1 KCNK12 PABPC1L2A PLK2 RIF1 TAC1
Column: pnas.2322203121.sd15.xlsx-Sheet1-Unnamed_707

Genes (9): AZIN1 BARHL1 COMMD7 ENO1 FGF4 LANCL1 RIC8B RTL4 TAP1
Column: pnas.2322203121.sd15.xlsx-Sheet1-Unnamed_708

Genes (9): CYP26C1 DPYSL5 FGF5 IRX2 NADSYN1 NSMCE1 PCF11 PGAM5 TCF21
Column: pnas.2322203121.sd15.xlsx-Sheet1-Unnamed_709

Genes (8): AMOTL1 CIRSR COXFA4L2 ELAVL1 FGF6 HMX3 TFAP2B TRIM33
Column: pnas.2322203121.sd15.xlsx-Sheet1-Unnamed_710

Genes (8): CA10 CUTA DNAJC2 FGF7 RDH10 RPRD1A SYT10 TGFA
Column: pnas.2322203121.sd15.xlsx-Sheet1-Unnamed_711

Genes (9): ADAMTSL3 BARHL2 DPPA4 FBXO16 FGF8 LSR NDUFAB1 NR2E1 SRPK1
Column: pnas.2322203121.sd15.xlsx-Sheet1-Unnamed_712

Genes (7): CDCA3 CEMIP EXD2 FGF9 LIPT1 RPL3 TTPA
Column: pnas.2322203121.sd15.xlsx-Sheet1-Unnamed_713

Genes (7): CBX8 FGFBP1 FIGLA GTF2H1 METTL13 TBCC TWIST1
Column: pnas.2322203121.sd15.xlsx-Sheet1-Unnamed_714

Genes (9): CYC1 FGFBP3 FZD1 LRRTM1 RAB3IP SPRED1 TRMT6 UBE2W ZNF287
Column: pnas.2322203121.sd15.xlsx-Sheet1-Unnamed_715

Genes (9): LRRFIP2 OTOP3 RARG RETREG3 RNF121 STC2 STYXL1 TTYH1 VEGFD
Column: pnas.2322203121.sd15.xlsx-Sheet1-Unnamed_716

Genes (6): DLK1 FLT3LG GHITM GINS2 GJA9 SLC39A9
Column: pnas.2322203121.sd15.xlsx-Sheet1-Unnamed_717

Genes (9): CLTRN FOXD4L4 FRZB MPC1 NEURL1 PKIG RAB32 UBR1 ZNF331
Column: pnas.2322203121.sd15.xlsx-Sheet1-Unnamed_718

Genes (8): ABHD6 ASB1 BBIP1 DCLK1 FST PPIL3 RTN4RL2 TUBB
Column: pnas.2322203121.sd15.xlsx-Sheet1-Unnamed_719

Genes (7): ATF1 BMP8A CSNK1A1 DSCAML1 ETNK1 FSTL1 GCM2
Column: pnas.2322203121.sd15.xlsx-Sheet1-Unnamed_720

Genes (9): DCAF7 FAM124A FEM1A FSTL3 GALNT18 HAND1 LSM8 SLC12A5 WDR43
Column: pnas.2322203121.sd15.xlsx-Sheet1-Unnamed_721

Genes (8): FAM89A GDF1 GPR158 KLK4 MDH2 OTUB1 POLB VPS29
Column: pnas.2322203121.sd15.xlsx-Sheet1-Unnamed_722

Genes (8): ELAPOR1 FOXD4L3 GDF10 PPP6C SGMS1 SIGMAR1 VCF1 YAF2
Column: pnas.2322203121.sd15.xlsx-Sheet1-Unnamed_723

Genes (7): ARHGAP20 GDF11 MTX1 OSGEP PGM2L1 PLXNC1 POLR3K
Column: pnas.2322203121.sd15.xlsx-Sheet1-Unnamed_724

Genes (8): GDF15 GXYLT1 IWS1 LRCH2 MIF4GD RAPGEF6 SHISA2 TSR1
Column: pnas.2322203121.sd15.xlsx-Sheet1-Unnamed_725

Genes (7): ALDH18A1 GDF2 PDCD5 PDE10A RBM22 UBALD2 ZFYVE28
Column: pnas.2322203121.sd15.xlsx-Sheet1-Unnamed_726

Genes (9): BRINP2 GDF3 MAP3K20 NXPH4 PDAP1 RPRML SRP14 YJU2 ZIK1
Column: pnas.2322203121.sd15.xlsx-Sheet1-Unnamed_727

Genes (7): AATF BTBD1 CADM3 GDF5 LSM2 SLC25A24 VPS35
Column: pnas.2322203121.sd15.xlsx-Sheet1-Unnamed_728

Genes (7): GDF6 H1-0 NUP54 PIH1D1 RGS9BP SLC46A2 ST8SIA5
Column: pnas.2322203121.sd15.xlsx-Sheet1-Unnamed_729

Genes (8): ADAM22 GDF7 HMOX2 NGB NUP37 TLX3 ZNF677 ZNF701
Column: pnas.2322203121.sd15.xlsx-Sheet1-Unnamed_730

Genes (8): CXCL16 GDF9 H2AJ MED31 PTOV1 RAN SKA2 SUCLG1
Column: pnas.2322203121.sd15.xlsx-Sheet1-Unnamed_731

Genes (8): GDNF GJB3 NRN1 PRR11 RAB15 RIPPLY3 SIL1 SQOR
Column: pnas.2322203121.sd15.xlsx-Sheet1-Unnamed_732

Genes (7): CYB5R1 DMRT3 FOXJ2 HBEGF POLE3 PSMC2 ZBTB7A
Column: pnas.2322203121.sd15.xlsx-Sheet1-Unnamed_733

Genes (8): ALKAL1 ETV7 FTH1 H2BC12L HCFC1 IER5L KDM3A ZNHIT3
Column: pnas.2322203121.sd15.xlsx-Sheet1-Unnamed_734

Genes (9): ABHD17A CAND1 CLIC5 GDAP1 HCFC2 HSPA4L IER5L PCNX3 PRDM12
Column: pnas.2322203121.sd15.xlsx-Sheet1-Unnamed_735

Genes (8): ALOXE3 CNNM2 GDF6 GMPS HGF TCP1 TRMT13 UBAP2
Column: pnas.2322203121.sd15.xlsx-Sheet1-Unnamed_736

Genes (7): ASAP1 ELOVL2 GNB1L HGFAC HPSE2 SHC4 WWC3
Column: pnas.2322203121.sd15.xlsx-Sheet1-Unnamed_737

Genes (6): ALX4 HHIP KCNQ5 LZTFL1 TOR1AIP1 VASN
Column: pnas.2322203121.sd15.xlsx-Sheet1-Unnamed_738

Genes (6): CISD1 KTI12 NRIP3 PROK2 TRIM44 TSC22D4
Column: pnas.2322203121.sd15.xlsx-Sheet1-Unnamed_739

Genes (7): CCT4 IFNB1 OCIAD1 PKNOX2 PSENEN RNMT TBX20
Column: pnas.2322203121.sd15.xlsx-Sheet1-Unnamed_740

Genes (7): APOM CNDP2 IFNE LRFN2 MAP2K1 NEUROG2 NUDT9
Column: pnas.2322203121.sd15.xlsx-Sheet1-Unnamed_741

Genes (7): GLT8D1 HSPA14 IFNG LIN37 OXCT2 PRDM13 TMEM60
Column: pnas.2322203121.sd15.xlsx-Sheet1-Unnamed_742

Genes (7): CDH23 COPRS GNG12 IFNK PGM2 TMEM106C ZNG1A
Column: pnas.2322203121.sd15.xlsx-Sheet1-Unnamed_743

Genes (8): ACSS2 ADH7 CEP57 CLIP4 CLSTN2 DUOXA2 IGF1 KLHL4
Column: pnas.2322203121.sd15.xlsx-Sheet1-Unnamed_744

Genes (8): DMAP1 EHD1 EPB41L4A IGF2 LHX8 NSMCE3 TNPO3 ULBP2
Column: pnas.2322203121.sd15.xlsx-Sheet1-Unnamed_745

Genes (6): CALM3 IHH KIAA1217 LRPPRC ULBP1 XYLT1
Column: pnas.2322203121.sd15.xlsx-Sheet1-Unnamed_746

Genes (8): ABCG4 EIF4ENIF1 HBS1L IL10 PPP1R14C RNF7 SLC25A40 TRIM67
Column: pnas.2322203121.sd15.xlsx-Sheet1-Unnamed_747

Genes (6): ANXA5 DIABLO IL11 LHX5 SYNJ2BP TRIM7
Column: pnas.2322203121.sd15.xlsx-Sheet1-Unnamed_748

Genes (7): AATF GRIPAP1 HAUS4 IL12A ROBO3 SERF1B TFAP2D
Column: pnas.2322203121.sd15.xlsx-Sheet1-Unnamed_749

Genes (6): DHRS1 IL12B PBK PNO1 PSD2 SOX17
Column: pnas.2322203121.sd15.xlsx-Sheet1-Unnamed_750

Genes (7): CHST8 FNDC1 IL13 KIF15 NUDCD1 UBQLN4 ZDHHC4
Column: pnas.2322203121.sd15.xlsx-Sheet1-Unnamed_751

Genes (7): ENTPD7 EXOSC5 GORASP2 HHIP IL15 KCNN4 RSPO3
Column: pnas.2322203121.sd15.xlsx-Sheet1-Unnamed_752

Genes (8): ANKRD18B CSMD1 DNAJB1 IL16 MYC PCNP SCIN SMARCAD1
Column: pnas.2322203121.sd15.xlsx-Sheet1-Unnamed_753

Genes (8): ACYP2 BOLA3 GPR108 IL17A ISL2 KCNK17 PDCD2 ZNF286A
Column: pnas.2322203121.sd15.xlsx-Sheet1-Unnamed_754

Genes (8): AHR BIRC6 FEM1C IL17B IRX3 KNOP1 TCEAL8 WARS1
Column: pnas.2322203121.sd15.xlsx-Sheet1-Unnamed_755

Genes (7): FOXQ1 GPR137B GTF2E2 IL17C IRX1 OLFML3 POLD4
Column: pnas.2322203121.sd15.xlsx-Sheet1-Unnamed_756

Genes (8): ARID3C BHLHE41 BMAL1 DCTN2 IL17D UQCC2 XAB2 ZNF410
Column: pnas.2322203121.sd15.xlsx-Sheet1-Unnamed_757

Genes (8): ASAH1 FBXL14 GLRX3 IL17F NGB OTUD7B RIPOR1 SEC24D
Column: pnas.2322203121.sd15.xlsx-Sheet1-Unnamed_758

Genes (7): ALOXE3 ATP1B3 FAM20C IL18 LSG1 RNF128 ROGDI
Column: pnas.2322203121.sd15.xlsx-Sheet1-Unnamed_759

Genes (7): BMP6 ELP5 IL19 KIF15 NKAIN2 SRSF7 TGIF2
Column: pnas.2322203121.sd15.xlsx-Sheet1-Unnamed_760

Genes (7): ANKMY2 BMPR1B IL1A OLIG3 SAV1 SYPL1 YRDC
Column: pnas.2322203121.sd15.xlsx-Sheet1-Unnamed_761

Genes (7): CALCR CYFIP1 GPSM3 IL1B MMD2 PAIP2 RAB25
Column: pnas.2322203121.sd15.xlsx-Sheet1-Unnamed_762

Genes (8): CAMK2B DDX27 GRINA IL38 INTS12 LONRF3 MCCC2 RFX6
Column: pnas.2322203121.sd15.xlsx-Sheet1-Unnamed_763

Genes (8): FEN1 IL36RN MAGEF1 PHTF2 RIN3 RUNX2 SCUBE3 SELENOS
Column: pnas.2322203121.sd15.xlsx-Sheet1-Unnamed_764

Genes (7): CCT3 CHN2 FERD3L IL36A MRPL51 SLC39A8 ZNF286A
Column: pnas.2322203121.sd15.xlsx-Sheet1-Unnamed_765

Genes (8): IL36B KIAA1143 NCAPG RAMAC SCD5 TBCB TSPAN17 VGLL2
Column: pnas.2322203121.sd15.xlsx-Sheet1-Unnamed_766

Genes (8): BAG6 COL12A1 HMGA2 IL36G NKPD1 P3H1 SCAF4 WLS
Column: pnas.2322203121.sd15.xlsx-Sheet1-Unnamed_767

Genes (7): COL19A1 ELOVL1 F2R GREB1L IL1RN ODF2L PNPLA2
Column: pnas.2322203121.sd15.xlsx-Sheet1-Unnamed_768

Genes (8): ARID1B CSNK1E EIF3E IL2 MRPL40 SEMA6D SLC35D3 TOMM22
Column: pnas.2322203121.sd15.xlsx-Sheet1-Unnamed_769

Genes (8): ATP6V1G1 IL20 LHFPL3 NKX2-5 TIMM8B TSEN34 TUBA4B ZNF398
Column: pnas.2322203121.sd15.xlsx-Sheet1-Unnamed_770

Genes (7): CCN2 EPC1 GFER IL22 SLAIN2 TCF19 ZNF703
Column: pnas.2322203121.sd15.xlsx-Sheet1-Unnamed_771

Genes (6): CTSD FAM162A IL23A MTFR1L RANBP10 ULBP1
Column: pnas.2322203121.sd15.xlsx-Sheet1-Unnamed_772

Genes (7): AK1 DCAF11 GSDME IL24 ISYNA1 LRRN1 PIGZ
Column: pnas.2322203121.sd15.xlsx-Sheet1-Unnamed_773

Genes (8): ACADL CACHD1 DLX5 IL25 PRR3 TCP1 TSPO WNT10A
Column: pnas.2322203121.sd15.xlsx-Sheet1-Unnamed_774

Genes (8): ANO8 DRD4 GRK3 IL34 KCNIP4 LURAP1L PDE6D POLR1B
Column: pnas.2322203121.sd15.xlsx-Sheet1-Unnamed_775

Genes (8): ACAN BUD23 CACYBP DSP ESX1 IGDCC4 IL4 TEX30
Column: pnas.2322203121.sd15.xlsx-Sheet1-Unnamed_776

Genes (7): ADGRB2 CDC45 EBF1 GATAD1 IL5 NDUFAF2 ZNF436
Column: pnas.2322203121.sd15.xlsx-Sheet1-Unnamed_777

Genes (6): BMX EEF1D IL6 PABPC1 SCAF1 SETD7
Column: pnas.2322203121.sd15.xlsx-Sheet1-Unnamed_778

Genes (7): CACNA1A CALM1 COLEC12 EEF2 EPS15L1 IL7 TUBA1C
Column: pnas.2322203121.sd15.xlsx-Sheet1-Unnamed_779

Genes (6): CACNB4 EGFR IL9 LBH MXD4 MYOF
Column: pnas.2322203121.sd15.xlsx-Sheet1-Unnamed_780

Genes (7): CD38 CTSL ELAVL2 INHA PEBP1 SENP2 TMEM163
Column: pnas.2322203121.sd15.xlsx-Sheet1-Unnamed_781

Genes (7): CARHSP1 CDH6 CENPA ELAVL1 EXOC4 INHBA KAZALD1
Column: pnas.2322203121.sd15.xlsx-Sheet1-Unnamed_782

Genes (7): AMN CRIP1 EYA4 GFM1 INHBB SAV1 TAF10
Column: pnas.2322203121.sd15.xlsx-Sheet1-Unnamed_783

Genes (7): CRMP1 EEF1D EVX1 INHBC NIF3L1 NPM3 SLCO5A1
Column: pnas.2322203121.sd15.xlsx-Sheet1-Unnamed_784

Genes (6): CSF1 ENO3 FARSA INHBE PCDH11Y SVBP
Column: pnas.2322203121.sd15.xlsx-Sheet1-Unnamed_785

Genes (6): ARHGDIA CYP2J2 DNAJC15 FGF10 GPR101 NSUN3
Column: pnas.2322203121.sd15.xlsx-Sheet1-Unnamed_786

Genes (7): CHMP2B DPP6 FOXF2 INSL3 NHP2 PRDM14 RASSF5
Column: pnas.2322203121.sd15.xlsx-Sheet1-Unnamed_787

Genes (7): DUSP6 FOXC1 GABARAPL1 ID3 INSL5 PERP SOX7
Column: pnas.2322203121.sd15.xlsx-Sheet1-Unnamed_788

Genes (7): EGR2 ESPN FOS INSL6 LHPP NOSIP SUMF2
Column: pnas.2322203121.sd15.xlsx-Sheet1-Unnamed_789

Genes (7): ELAVL3 ESYT3 FUCA2 ISM1 KIF9 KRR1 MRPL54
Column: pnas.2322203121.sd15.xlsx-Sheet1-Unnamed_790

Genes (6): ANKRD27 CCNB2 EPHA4 GABRB2 NOL11 TFB2M
Column: pnas.2322203121.sd15.xlsx-Sheet1-Unnamed_791

Genes (7): EEF1G FBN1 GAD1 LEFTY1 RAB17 RAB6C SNRPC
Column: pnas.2322203121.sd15.xlsx-Sheet1-Unnamed_792

Paper: PMC11252802 (part 15 of 16)
